Paper: PMC10838759
Source: Rummagene, which extracts columns of genes from supplementary tables. Genes are given as human symbols even where the study used another organism, and not in the table's order.

Column: mmc7.xlsx-Sheet1-Supplementary_table_7_The_expression_of_immune_checkpoint_betweent_PAM_cluster_A_and_PAM_cluster_B_groups
Genes (38): BTLA, BTNL2, CD160, CD200, CD200R1, CD244, CD274, CD276, CD28, CD40, CD40LG, CD44, CD48, CD80, CD86, CTLA4, HAVCR2, HHLA2, ICOS, ICOSLG, ID1, KIR3DL1, LAG3, LAIR1, NRP1, PDCD1, PDCD1LG2, TMIGD2, TNFRSF14, TNFRSF18, TNFRSF25, TNFRSF4, TNFRSF8, TNFRSF9, TNFSF14, TNFSF18, TNFSF4, TNFSF9
